Paper: PMC12311185
Source: Rummagene, which extracts columns of genes from supplementary tables. Genes are given as human symbols even where the study used another organism, and not in the table's order.

Column: 41598_2025_12892_MOESM2_ESM.pdf-1-EMD
Genes (57): ABCB10, ACOT7, ADSS1, ANP32B, APOL3, ARF5, BCCIP, BUD31, CC2D1B, CDKN2A, CENPV, CFDP1, CRMP1, CYFIP2, DHX16, DNASE2, DNMT1, DOK2, DTD1, DUOX1, DUT, ERH, GINS3, H2AZ2, HDAC2, HSPA14, IGFBP5, KPNA2, LPCAT1, LUC7L3, LYRM7, MAEA, MRI1, MRPL23, NDE1, NSUN5, NUCKS1, NUDC, OCIAD1, PARP1, PIK3CA, PPWD1, PTRHD1, RACGAP1, RALY, RBP1, RSL1D1, SLC30A7, SLIRP, STXBP2, SUB1, TBL2, TIA1, TPRKB, TRIM24, UAP1, UBAC2

Column: 41598_2025_12892_MOESM2_ESM.pdf-1-MYDGF
Genes (57): ACP2, AFG2A, AP3M1, ATP2A2, CASP1, CCT3, CKAP5, CLNS1A, CMAS, COPA, CTSD, CUL2, CYTH2, DDX1, DLAT, ECH1, ECPAS, EIF2B1, EIF4A1, ENY2, FKBP2, GNB1, IKBIP, LARP7, LTBP3, NDUFA12, NDUFB9, NDUFS1, NFS1, NUP153, PAK2, PELO, PGM2L1, PI4KA, PLXNA1, POLDIP2, PSMD1, RABL6, RAI1, RANBP6, RARS1, RNASET2, RPL3, RPS23, RPS6KB1, SCRN3, SEC23B, SNX2, THBS1, TRMT10C, TUBA1C, TUBB, UBXN1, VPS50, WIPI2, YTHDF3, ZNF638

Column: 41598_2025_12892_MOESM2_ESM.pdf-2-PSIP1
Genes (57): ACBD3, ASF1B, BRD1, CPSF2, CPSF6, DDX23, DEK, DHX30, DNAJB11, DNAJC10, DPYSL5, ELF3, ELOC, GLA, GNG4, GOSR1, GTF3C5, HELLS, ICAM3, IFT54, INSM1, IPO9, KGD4, LUC7L, MAFF, MAGOH, MARK2, MCM2, MCM5, MIX23, MRPL4, NCBP3, NCOR1, NOSIP, NUP43, OSGEP, PELP1, PI4K2A, PTDSS2, PTPN12, RBBP4, RBM4, RPP30, SLC12A2, SNAPIN, SNU13, SSNA1, TOMM34, TPX2, TRA2B, TRIP13, UBA2, UBL4A, UHRF2, WDR18, WDR33, ZRANB2

Column: 41598_2025_12892_MOESM2_ESM.pdf-2-PNO1
Genes (57): ACACA, ACAT2, AHCYL1, AP3B1, ATP6V0C, AUTS2, BRAT1, C1orf52, CALM3, CASP2, CDS2, CLASP1, COPS3, COXFA4, DBT, DHODH, EPRS1, H2AC14, H2BC12L, HECA, LSM4, NELFA, NUP214, NUP54, PIGS, PLOD1, PPA1, PPP1R9B, PPP4C, PRMT5, PSMD2, PXDN, RAB3D, RAP1GDS1, RECQL, RPL11, RPL35, RPL38, RPLP0, RPS17, RPS18, RRS1, RTCA, SLC25A24, SNW1, SOD2, SSB, TARS1, TMBIM6, TMX4, UFD1, UPF1, USP24, VAPB, VDAC3, WDR7, WWC3

Column: 41598_2025_12892_MOESM2_ESM.pdf-3-DDX39A
Genes (56): ACOX1, B3GAT3, BUB3, CBX5, CIAO2A, COTL1, CREB1, CUTC, DDX49, DIABLO, DIMT1, DNAJC19, FDPS, FUBP1, GABARAPL2, GAN, GLYR1, H1-10, HEATR3, HEBP1, IFT27, ILF2, MCM7, METTL14, MEX3B, NF2, NHP2, PAAF1, PALD1, PHACTR4, PHF14, POLR2L, PRPF31, RBBP5, RCC1, RNGTT, RNPS1, RPP25, SF3B4, SNRPD3, SPCS2, SRP14, SRRM1, STX5, TAF9B, TMED4, TMPO, TPD52, TRABD, TRIM28, TXNDC9, U2AF2, UBQLN2, UBTF, VEZF1, ZC3H11A

Column: 41598_2025_12892_MOESM2_ESM.pdf-3-NOP56
Genes (57): ADSL, AMPD3, AP1G1, ASAP2, BPNT1, CNOT11, CNOT3, COPB1, ECHDC1, EIF2S2, ERP29, FLOT2, GMPPB, HSD17B10, IK, IMP3, KIF5B, LLGL1, LRRC20, LRRC40, MAP2K7, ME2, MRPL11, NCAPG, NDUFB5, NUDCD1, NUDCD3, PDIA4, PHB2, PHKG2, PIP4K2A, PM20D2, POLR1A, PRKAB1, PRPS1, PSMD11, PSMF1, PYCR3, RDH11, RPS10, RPS24, RUFY3, SAMM50, SBNO1, SCAMP1, SLC30A9, SNRPC, SRP72, TAOK1, TMED10, TRAPPC11, TSLIG2, TUBA1A, UAP1L1, VIPAS39, WAPL, WDR12

Column: 41598_2025_12892_MOESM2_ESM.pdf-4-MED4
Genes (57): AGA, ARHGAP25, ARHGAP4, BRD8, CARHSP1, CCAR2, CDKN2AIP, CIRBP, CLPB, COX6C, CTSA, DNAJC2, DNM1L, ENOPH1, FBL, GEMIN6, HCFC1, HDAC6, HDGF, HS2ST1, IL4I1, INTS11, KHDRBS1, KIAA2013, KIF5C, KPNA1, LSM12, MANF, MAP2K1, MAPRE1, MATR3, MPHOSPH8, MRPL38, NELFCD, NFYC, POLR2H, POP1, PRAF2, QPCT, QSOX2, RBM39, RNASEH2C, RPAP3, RPS6KA2, SFPQ, SHMT2, SLC4A1AP, SMARCE1, SNRPD2, SNRPE, SRP9, SRSF9, STMN1, TCIRG1, TMCO1, TOP2A, ZNF143

Column: 41598_2025_12892_MOESM2_ESM.pdf-4-RANBP2
Genes (57): ANKRD44, AP4S1, ATM, B4GALT1, BUB1B, CLPP, COMMD2, CTU2, CUL3, DAP3, DDT, DNAJA3, EXOSC10, FAM177A1, FARSA, FRZB, GLG1, GPX7, GTF3C3, HACD3, HSPA8, IGSF8, IRGQ, L3HYPDH, MDH2, NAPB, NEDD4, NEU1, NSD2, NT5C, PGK1, PRKAG1, PSMD6, RALGAPA1, RAVER1, RBM25, RNF20, RPA1, RPL24, RPS7, RRAGA, RTCB, SART1, SETD1A, SF3A2, SSR1, STAM2, STX16, STX8, TTI2, TUBA4A, UBE2K, UBE2S, VANGL2, VIRMA, VPS8, YKT6

Column: 41598_2025_12892_MOESM2_ESM.pdf-5-PSMD10
Genes (56): ANP32A, CBX3, CCDC43, CHAF1B, CNOT2, DCTPP1, DCUN1D5, DDX27, DDX5, DNAJC3, DNTTIP2, EIF5, ELAVL1, F11R, GNG10, GOPC, GTF3C1, HMGB1, HNRNPA1, HNRNPA2B1, HNRNPU, HNRNPUL1, INTS5, MAPK13, METTL3, MEX3D, MRPL14, MRPS28, MRPS9, MTCL3, MTHFD1L, NOC2L, NSD3, NUDT15, NUP155, PES1, POLD1, PPAT, PPIH, PPP5C, RBMX, RCL1, RFC4, SMYD3, SPIN4, SRSF10, SSRP1, TCEA1, TMEM11, TOMM40, TXN2, U2SURP, UBFD1, WDR70, ZNF207, ZNF512

Column: 41598_2025_12892_MOESM2_ESM.pdf-5-NUDT1
Genes (57): ACLY, ACP1, ACYP1, ARL3, ATP5MF, CDC27, CNDP2, COG5, DNMT3A, EIF3A, ETF1, FAM120A, GNAS, GOT2, GPS1, HDLBP, HSPBAP1, ISYNA1, LARP1, LEMD3, MED6, MOV10, MRPS31, MSH6, NDUFS4, NDUFV1, NUCB2, NUP205, PGM3, PHAX, PPIA, PPIB, PROX1, PSMD12, PTDSS1, PTPN11, PTPRF, RNF31, RPL17, RPL28, RPS12, RPS5, SEPTIN5, SKIC3, SNRNP40, THEMIS2, TIMM13, TMEM214, TOR1A, TSNAX, TXNRD1, UBAP2L, UBR4, UCHL3, VPS4A, WDFY1, ZIC5

Column: 41598_2025_12892_MOESM2_ESM.pdf-6-DNTTIP1
Genes (57): AAAS, ACBD7, ARHGEF11, ARHGEF2, ARID1A, CDC5L, CELF1, CHERP, CMTR1, DDX50, DNAJC8, DTYMK, DUSP23, EXOSC7, FAM50A, FXR1, GCA, GNS, GPATCH1, HAUS5, HMGB3, HNRNPA0, HNRNPD, HNRNPF, HPRT1, ILF3, INTS3, KEAP1, LMAN1, MAGED1, MMS19, MRPL34, NCEH1, NUP188, PFN2, PNKP, PNPO, PPM1G, PYM1, QRICH1, RANGAP1, RBFOX2, RBM3, RPRD1B, RTRAF, RUVBL1, RUVBL2, SCAF8, SEPHS1, SMU1, SNRPB2, STX11, TARDBP, TERF2IP, TM9SF3, ZFR, ZWINT

Column: 41598_2025_12892_MOESM2_ESM.pdf-6-LRPAP1
Genes (57): AARS2, AGL, ALDOC, ANTXR1, APOL1, ARCN1, ARL6IP6, ATP5MG, COX6B1, DDX19A, DLG3, EEA1, ERAP1, GLB1, GMFG, GTPBP1, HEMK2, KPNB1, LAS1L, MEX3A, MORC3, MRPS17, MYO1B, NDUFA5, NIFK, OLA1, OSBP, PACS2, PCYT1A, PDCL3, PDK1, PFAS, PLAA, PPP2R5C, PRPF4, PRPF8, PRXL2A, RAB1A, RBM7, RELCH, RPL10A, RPLP1, RPS3, SAMHD1, SERBP1, SLC3A2, SMARCA5, SQSTM1, TALDO1, TBK1, TEX10, TM9SF2, TRIM4, UGGT1, UTP25, VPS33A, XRN1

Column: 41598_2025_12892_MOESM2_ESM.pdf-7-GAR1
Genes (57): ARHGEF12, ARSD, ATP1B1, CDV3, CHD3, CORO7, CPE, CWF19L1, CYCS, DCK, DCP1A, DDX39B, DDX52, DHCR24, EBNA1BP2, EIF1AX, EPB41, EPX, FYTTD1, GGPS1, GMPS, GON7, GPX2, GTF2I, H3-7, HNRNPH1, HNRNPLL, HNRNPR, HSPE1, IRF2BP1, KHSRP, LRBA, NANS, PAPOLA, PCBD1, PCNT, PLD3, PRC1, PRTFDC1, PTMS, SAP30, SDF2L1, SDHA, SF3A3, SFSWAP, SLC35A4, SRCIN1, SRSF1, STRBP, TAPBP, TEAD1, TOMM22, UBXN7, VPS53, XAB2, XRCC1, ZFAND1

Column: 41598_2025_12892_MOESM2_ESM.pdf-7-MPO
Genes (57): ADPRS, ARPC2, C1orf35, CDKN1C, CFL1, COPE, COPG1, CPLX2, DCTD, DDI2, EEF1A1, EEF1G, EIF3E, FTO, GLOD4, GPATCH8, ISG20L2, KRT18, LDAH, LSG1, LSM14A, MAPK14, MED30, MICAL1, MSRA, MYL12B, NAGLU, NAT10, NEDD4L, NUBP2, OPTN, OSTC, PAPSS1, PDRG1, PDXDC1, POGLUT2, PRKRA, PSMC2, PSMD13, PTGR1, RAB14, RAD50, RCOR2, RNF2, RPL10, RPS28, SH3GLB1, SYNE2, TGFB2, TOR1AIP1, TRAP1, TUBB4B, UBQLN1, UNC119B, VDAC2, ZNF787, ZPR1

Column: 41598_2025_12892_MOESM2_ESM.pdf-8-ATP1A3
Genes (57): AGPS, AP1B1, ARPP19, ASAH1, ATP6V1H, BCL11B, BNIP1, BTF3, CGGBP1, CKS1B, CSNK2A1, DAZAP1, DOCK1, FAM20B, FKBP4, FUBP3, GLRX5, GNE, GTF3C4, GUK1, HAT1, HIP1, HNRNPA3, HNRNPK, IGFBP7, IPO7, ISOC2, KIF2C, LSM14B, MAFG, METTL16, MRPL28, MRPL37, MRPS35, MTA1, MTCL2, MTFR1L, NCAPG2, NTAQ1, NUDT5, PCBP3, PDS5A, PEX11B, PIN1, PPIAL4C, PTRH2, PUS1, RAD9A, RAN, RNF40, SNRNP70, SNRPB, SRSF7, TBCC, THRAP3, TRMT1, ZFP42

Column: 41598_2025_12892_MOESM2_ESM.pdf-8-LMAN2L
Genes (57): ABHD5, ACSL3, AIFM1, ASS1, ATXN2L, BZW2, CDC23, CKAP2, CORO2A, CZIB, DDX3X, DEFA1, DFFA, DNAJC11, EFHD2, EIF2B4, EIF3H, EMC3, ERC1, FBXO7, FLOT1, GTF2F2, HP1BP3, HSPA4, LAMTOR5, LCLAT1, LIG3, MCM3, MRPL44, MT-CO2, MVD, MYH10, NSF, PCIF1, PDIA3, PITPNA, PLGRKT, POGLUT1, POLR3D, PRUNE1, PSMA4, RAB5C, RPRD2, RTF1, RXRB, SAR1A, SMAP2, SMARCA2, SNX6, STT3B, SYK, SYNE3, TRIM25, TSLIG3B, UPF2, UTP14A, VPS52

Column: 41598_2025_12892_MOESM2_ESM.pdf-9-TMEM128
Genes (56): ABRACL, ADNP, APBB2, ATP6V1A, AVEN, BAG6, C11orf98, CDK5, CFAP20, CHD1L, CKS2, CLPTM1L, COIL, CSTF2T, CTNNBL1, DDX47, DHX15, EIF4A3, FAF1, H1-6, H3C1, HM13, HNRNPM, IPO4, MAPK7, MPG, MRPS2, MTHFD1, NAA25, NCK1, NMT2, PBDC1, PFDN6, PIN4, POLE4, PPIF, PTGES3, RAB8A, RBBP7, RGS7, RPA3, SARM1, SELENOF, SGPL1, SMC1A, SRRM2, SRSF5, TMA16, TMEM201, TMEM258, TPM3, TRMT112, TRNT1, TSEN34, TSR2, UBA3

Column: 41598_2025_12892_MOESM2_ESM.pdf-9-MVK
Genes (57): AP2B1, ARHGEF1, ATP1A1, ATP6V0A1, AURKB, BANF1, BLVRA, CDC37, CELF2, CHD4, CNOT7, CSNK2B, CYC1, DDOST, DDX18, DERA, EEF2, EIF5A, EXOC4, EXOC8, FAHD1, FCN1, GTPBP3, GUCY1A2, HPCAL1, KRR1, LAMTOR1, MRPS10, MYL6B, NCKIPSD, NDUFAF3, NFIB, NIF3L1, NOP2, PARG, PCCA, PDCD6, PDS5B, PLEKHA5, POLD3, PRKCB, PRP4K, RABGAP1, RBM26, RO60, RRP12, SCYL2, SEC24C, SRP19, SUPV3L1, TOE1, TPM4, UFM1, UROD, VARS1, XPO5, ZNF830

Column: 41598_2025_12892_MOESM2_ESM.pdf-10-NPM1
Genes (57): ABCF1, ABHD11, ASNS, ATP9A, BLOC1S5, BSG, CPOX, CTSF, CTSZ, DAD1, DDX21, DGCR8, DHX9, DIS3, DSN1, ELOVL5, FIP1L1, FREM2, GADD45GIP1, GDI1, GLRX3, HNRNPH3, HSD17B11, IRF3, KARS1, LAMP1, MACROH2A1, MAGED2, MED16, MKI67, MPHOSPH10, MRM3, MRPS22, NONO, NT5DC1, POLR2I, PPOX, PSMD14, PSMG2, RAD21, RBM17, RCN2, RNF25, RPL27, RPS6, SEC63, SELENOH, SFXN1, SMS, SRSF11, SSR3, TFIP11, TLE5, TRIP12, UBE2A, UCHL5, USP47

Column: 41598_2025_12892_MOESM2_ESM.pdf-10-COQ6
Genes (57): AFG3L2, ARHGDIA, ATAD2, BLMH, COX20, DDX46, EIF2S1, EIF3F, EIF3L, EIF5B, ELP1, ERCC1, EXOC1, GALK1, GET4, GOT1, HADH, INTS13, KLC1, MAP1S, MARS1, MRPL50, MRPS7, MTARC2, NELL2, NMT1, NUP85, OGDH, OPA1, PAFAH1B2, PCK2, PGM1, PIK3R2, PNP, PPME1, PRDX1, PRPSAP2, PTPN23, RAB2A, RNPEP, RPL14, RPL4, RPS15, RWDD4, SCGN, SGTA, SRM, THOC3, TJP2, TMEM9, TPP2, TRAPPC3, TXNL1, VPS29, WAC, WDR5, XPNPEP1

Column: 41598_2025_12892_MOESM2_ESM.pdf-11-HYOU1
Genes (57): AGO3, APMAP, BAZ1B, CD38, CKMT1A, CTPS1, DDX24, DHX36, DHX38, DPF2, DYM, ECI1, ELOB, ENAH, FTSJ3, G3BP1, GALNT10, GPI, IDI1, ILKAP, INTS6, IRF2BPL, LCMT1, LYPLAL1, MCMBP, MED1, MINPP1, MT-ATP6, MUTYH, NCOR2, NCSTN, NKIRAS2, NTHL1, PFDN2, PHPT1, PPP2CA, PTCD3, PUS7, QKI, RAB32, RBM12B, RING1, RPL37A, S100A13, SF3A1, SF3B6, SLC27A4, SMC3, SPTLC1, SRSF3, TELO2, TMED9, TMX1, USP39, USP8, VAV1, VRK1

Column: 41598_2025_12892_MOESM2_ESM.pdf-11-NIPBL
Genes (57): ABCC4, ACO2, AIP, AKR1A1, ALDH1L1, CCT8, CDK4, CETN2, CHRNG, CMIP, CMPK1, CNOT9, CNP, CRAT, CUL5, CUTA, DBNL, DYNC1LI2, EEF1D, EIF3G, EIF4G1, ERP44, FN3KRP, GPX1, HIP1R, HNRNPUL2, HSPH1, IDH3A, LANCL2, LGALS3BP, LMNB1, MCAT, MIA3, MOB1B, MRFAP1, NDUFA10, NDUFA9, NDUFV2, NUDT16, P4HB, PCMT1, PGLS, PIK3CD, PRDX2, RAB11B, RAB5A, RPL5, SELENOM, SERPINH1, SLC25A13, SORL1, TAGLN2, TFG, TUBB4A, USP5, VPS13C, ZNF260

Column: 41598_2025_12892_MOESM2_ESM.pdf-12-TUBB2B
Genes (57): ACTL6B, AMDHD2, BYSL, CASK, CCT4, CCT5, CIC, CISD1, CRNKL1, CTDSPL2, CUL4A, CYRIB, DDB1, DDRGK1, DHRS7, EEFSEC, EIF2AK2, GRB2, HINT2, HMG20B, HSP90B1, IDH2, IDH3G, KDM6A, LSM2, MAPRE3, MAT2A, MAU2, MBNL1, MCM4, MVB12A, NACAD, NCLN, NEDD8, NMRAL1, NSDHL, OAS3, ORC6, PACSIN2, PGP, PRPF6, PSMD4, PUF60, REPS1, RPS26, RTN1, SEPTIN6, SNX4, SRPK1, SURF2, TBC1D1, TCF25, TIMELESS, TMEM33, TSSC4, VBP1, WDR36

Column: 41598_2025_12892_MOESM2_ESM.pdf-12-FKBP1A
Genes (57): AFDN, AIDA, AK3, AP2M1, APIP, APPL2, ARPC5, ATP13A1, ATP5F1A, ATP5F1B, ATP6V1B2, BRK1, CEBPZ, CENPT, CLTC, COLGALT1, COPS7A, CRK, DPYSL2, DRG2, DYNC1H1, FKBP10, FUCA1, GABPA, GTF2B, HDGFL3, IDE, IRF2, KIN, LDHB, LPCAT3, LRPPRC, MT-ND5, NDUFS3, NOP9, NUP133, OGFR, PLCH1, POLE, PSMC3, RALA, RHOC, RHOT2, RPL18A, RREB1, SMG9, SND1, TACO1, TANC1, TIMM44, TPD52L2, TPI1, TUBB6, TXNDC17, VCP, VPS25, XRN2

Column: 41598_2025_12892_MOESM2_ESM.pdf-13-WDR61
Genes (57): AGPAT1, AP1G2, ATG13, ATL2, BOD1, BRI3BP, C12orf57, CASP8, CCDC50, CCT7, CDK1, CHMP4B, CNPY3, COG1, CPSF1, CTBP2, DCTN6, DDX59, ELP3, GALK2, GBA1, GGCT, GNL1, GSPT2, HNRNPL, KIF1A, LSM3, MFAP1, MMAB, NDUFB8, PABPN1, PCBP2, PDXP, PEPD, PLP2, PNN, PRNP, PSMC3IP, PTGS1, RAD23A, RIPK1, RNASEH2A, RPL36, RPS16, SARNP, SCYL1, SHPK, SMPD3, TAOK3, TIAL1, UBQLN4, UHRF1, WASHC3, WDR11, WDR82, XRCC5, XRCC6

Column: 41598_2025_12892_MOESM2_ESM.pdf-13-PPP1CB
Genes (56): ACO1, ACTR5, ANAPC4, AP3D1, APOBEC3F, APRT, AQR, ARHGAP5, ATIC, BAX, BRF1, CAPN7, CFI, COPZ1, CPXM1, DCLK1, DDAH2, DYNLRB1, ENO1, FASTKD2, FBXL20, FN3K, GAPDH, GBE1, GDI2, GSS, HK3, KPNA4, LANCL1, LEMD2, MAPRE2, MPRIP, NUP98, NUTF2, PARK7, PCYOX1L, POSTN, PRKAR2A, RAB1B, RBM19, RIPOR1, SMARCC2, SNX12, SORD, SUPT6H, TBL3, THADA, TKT, TMED2, TNPO1, TOP3A, TRAPPC12, UGP2, USF3, WTAP, ZNG1B

Column: 41598_2025_12892_MOESM2_ESM.pdf-14-CENPU
Genes (57): ACADM, AHSA1, ANP32E, ARID2, ARIH2, ATP5F1D, CHD2, CHMP4A, CNPY2, COX4I1, CYTH4, DCTN3, DDX17, DNAJC1, EML4, FASTKD4, FKBP15, GOLPH3, H2BC1, HEXB, HEXIM1, KHDRBS3, KNTC1, KPNA6, LBR, LETM1, LGALS8, MRPL16, NCOA5, NDUFA1, NFATC2, NOLC1, NSL1, NUDT16L1, NUP107, P4HA1, PAK1IP1, PDE12, PLD2, POLR2A, PRDX3, PSMB2, PSMB9, PSPC1, RPL30, RPS13, RTL8C, SET, SIN3A, SRBD1, SRPRA, STEEP1, THSD7A, TOP1, TRIM26, TUBB3, USP7

Column: 41598_2025_12892_MOESM2_ESM.pdf-14-SCRN1
Genes (57): ACTR1A, ANKZF1, ARL8B, ATAD3A, ATP5F1C, CARS1, CC2D1A, CDK9, CENPL, COPS4, COQ9, CYFIP1, DCTN1, DRG1, ECHS1, EIF3CL, EIF3D, ESCO2, FASN, GATAD2B, GNA13, HADHB, ITPR3, MAP4, MGST3, MTA2, NAPG, NCBP1, NPEPPS, OGT, OSBPL9, OTUB1, PANK4, PDHB, PHC2, PICALM, PKM, PLEKHA1, PRPF18, PRPF39, PSMD9, PTPRU, PVR, RAB21, RALGAPB, RPL7, RPS6KA1, SACM1L, SCFD1, SCRN2, SEPTIN9, SH3GL1, SLC39A10, SRP54, SUMF2, TIPRL, TROAP

Column: 41598_2025_12892_MOESM2_ESM.pdf-15-PKN1
Genes (57): AASDHPPT, AATF, AHCTF1, ALKBH5, ARHGDIB, ATP6V1E1, ATP6V1G1, BTAF1, CAMK1D, CCDC86, CCT6A, CEP97, CMPK2, COX5A, DARS2, EHD3, EXOC7, FIBP, GFPT1, GMEB1, GPALPP1, HDAC4, HSP90AB1, HUWE1, ISY1, MOB3A, MPDU1, MRE11, MTREX, MTX2, MYG1, NAMPT, NAP1L1, NIPSNAP1, NOMO2, PLCG1, PPP4R1, PSMA6, PSMC4, PSMC6, PSMG3, QPCTL, RAB13, RHOA, RPN2, SMCHD1, SNRPG, STIP1, STRA6, THOC6, TMEM14C, TP53RK, TPP1, TUFM, VAC14, VMA21, VPS72

Column: 41598_2025_12892_MOESM2_ESM.pdf-15-PCNA
Genes (57): ACADVL, ADAR, ARF6, BKGD, CDC42, CLIP1, CPNE3, CTTN, DCTN5, DENND4C, DIAPH1, DNAJA2, EDC3, EFHD1, EHBP1, EIF3M, ERLIN2, ESYT1, ETFA, EXOC2, EXOSC4, FAF2, FIS1, GHDC, GID8, HIBCH, LAMTOR3, LTA4H, MSH3, NHLRC3, NRAS, PIK3R4, PLPBP, POGZ, PPP1R7, PPP2CB, PRDX5, PRKAR1A, PTPN6, RAB10, RFC1, SALL2, SMAD2, SMC6, SNRNP200, SRRT, ST13, STX12, SUN1, SURF4, TJP1, TOX4, UBA6, UFL1, UPF3B, UQCRC1, VCAN

Column: 41598_2025_12892_MOESM2_ESM.pdf-16-SNF8
Genes (57): ABCD3, AIMP1, APEX1, ARL2, BCLAF1, BRIX1, CCDC124, COASY, DDX56, DDX6, EARS2, EEF1B2, EPM2AIP1, FARSB, FH, FUS, GCLM, GMDS, HAUS4, HDHD3, HNRNPDL, HSPD1, INTS14, LMNB2, LONP1, LYSMD2, MAN1A2, MAP1B, MBOAT7, MDN1, MRPL40, MSI2, NELFB, OAT, PASK, PDCD10, PDIA6, PPIL3, PRKCSH, RAB3GAP2, RBM10, RBM15, RBMXL1, RPL6, SCAMP3, SEC61G, SERPINB8, SSBP1, STAG1, STK4, TAP1, TBCA, TMED1, TOR2A, TRRAP, UBR7, ZNRF2

Column: 41598_2025_12892_MOESM2_ESM.pdf-16-UBA1
Genes (57): ADD3, AK2, ALDH9A1, ANXA7, AP2A2, APEH, ARB2A, C11orf68, C4B, CCT2, COL6A1, CORO1B, DCTN2, FBN1, GMFB, GNA11, GPX3, GRHPR, GSTM3, HINT3, HPF1, LAMA5, LRRC59, MCAM, MDH1, MPST, MYH9, NIT2, NUMA1, PEBP1, PEF1, PGAM1, POGLUT3, PPP1R12A, PPP2R1A, PREP, PRKACA, PSMA2, PSMA3, PSMC1, RANBP9, RBM42, ROCK1, RPL23, RPL31, RPSA, SEC24B, SLC25A1, SNRNP27, SNX1, SNX3, SPTBN2, STX7, TNPO3, USP9X, VIM, ZFTRAF1

Column: 41598_2025_12892_MOESM2_ESM.pdf-17-GPR89B
Genes (57): ABRAXAS2, AHCY, ALYREF, AP3B2, ARHGEF7, ATOX1, BOLA2, CAD, CCDC51, COPB2, DHFR, DHRS7B, DPYSL4, DR1, EMC7, EMG1, EPN1, ERO1B, GFUS, GOLGA2, GPN1, GTF2E1, HLTF, HNRNPH2, IDUA, IRF2BP2, MRPL15, MRPS34, NR2C2AP, NUP62, NXF1, PAICS, PCM1, PHF8, PHIP, PITPNM1, PRCP, PRIM1, PRPF19, PTBP1, RMND5A, RPL12, RPL13A, RPRD1A, SCARB2, SCRIB, SF3B2, SKP1, SPATS2L, TCERG1, TCP1, TUBG1, VASN, VPS26B, WBP11, XPO1, ZW10

Column: 41598_2025_12892_MOESM2_ESM.pdf-17-ANXA2
Genes (55): A1BG, ACTG2, AGT, AHNAK, ALB, ANK1, ANPEP, APOA1, APOA4, BIRC6, BLVRB, BST1, CD248, CD81, CHI3L1, COL15A1, COL5A2, COL6A3, CP, CSRP1, ECE1, EIF1B, ERMP1, F2, FBLN1, FLNA, GNPDA1, HBB, HBD, HPX, HRG, HSPB1, HSPG2, IMPDH2, ITIH4, KNG1, MAOA, MYL9, MYLK, MYO1C, NLRP2, NT5E, PCOLCE, PLXNA2, POLR3E, PRELP, QARS1, RPTOR, RRAS, SELENBP1, SERPIND1, STAT6, STX18, TF, VAPA

Column: 41598_2025_12892_MOESM2_ESM.pdf-18-OVCA2
Genes (57): ACTL6A, ALDH18A1, ARL2BP, CALR, CEP170, COMMD4, COPS2, CORO2B, CSNK2A2, CYP2S1, DAXX, DDX20, ELAVL4, ETFB, FOXRED1, GANAB, GSK3A, GSTCD, H4C1, HBS1L, HNRNPC, HSP90AA1, IRAK4, ITPA, KIF4A, KIFC1, LZIC, MAT2B, MED12, NCAPD2, NELFE, NENF, OSTF1, PABPC1, PDCD5, POFUT1, PRDX4, PSMD7, RABEP2, RAD23B, RFC3, RPL18, RPS3A, RRAGC, SEC23IP, SEPHS2, SKP2, SON, STK24, SUN2, TAF15, TRA2A, TRMT2A, VDAC1, XPOT, YWHAE, ZC3HC1

Column: 41598_2025_12892_MOESM2_ESM.pdf-18-EHD2
Genes (56): A2M, ACP3, AFM, ALDH3A2, AMBP, BEND3, CA1, CD2AP, CDK11A, CNN1, COL14A1, DCN, DES, DOHH, DPT, FLNC, FMOD, GATM, HP, HSPB6, HSPB7, KIF15, KRT14, LDB3, LMOD1, LPAR1, LUM, MCTS1, MFAP4, MYH11, NEK7, PGM5, PLCG2, POLR1B, PPP1R14A, PRTN3, PRUNE2, PTGIS, RAB3IP, RBM22, S100A10, S100A16, S100A9, SCFD2, SERPINA7, SERPINF1, SLC25A11, SOD3, TAGLN, TDRD7, TES, TMEM126A, TNS1, TNXB, TPSAB1, ZER1

Column: 41598_2025_12892_MOESM2_ESM.pdf-19-ACAD9
Genes (57): ALG11, ALG2, ALG3, ANKHD1, ARMC1, ARPC5L, ATG3, CDC73, COA3, CYB5B, CYB5R1, DIP2B, DIS3L2, EIF2B5, EZR, FAHD2A, FKBP3, FXR2, GART, GLS, GSTK1, HINT1, HTRA2, MAPK1, MEA1, MESD, MRGBP, MRPL49, MYEF2, MYO9B, NAA50, NACA, NAXE, NCAM1, NUCLEOLIN, NUF2, NUP93, PARP2, PDE6D, PHB1, PITRM1, PPT1, PSMB1, PSME2, RANBP1, RELA, ROR2, RPS27A, SLC39A14, SYF2, TAF4, TCF3, TFRC, THOC5, TOMM70, UTP20, WDR81

Column: 41598_2025_12892_MOESM2_ESM.pdf-19-LPL
Genes (57): AFF4, AGO2, ANXA8, ARL6IP4, BFSP1, CAP2, CFD, CLIC1, CSTA, DPP4, DSP, EDC4, EVA1C, EXOSC2, F8A1, FCN3, FGF2, GGA1, GLTP, HKDC1, IGFBP6, KCNMA1, KRT1, KRT15, KRT3, KRT5, KRT6A, LSAMP, LSM8, LYN, MLH1, MMP23B, NADK2, NEB, NECTIN2, NEFL, NQO1, OLFML1, PA2G4, PARP9, PAXX, PCBP1, PCID2, PDLIM3, PI16, PPIE, PROCR, PRPF40A, RTF2, SERPINB3, SLC75A1, STOML2, TP53BP1, TUBGCP4, UMPS, VAV2, VSIG10L

Column: 41598_2025_12892_MOESM2_ESM.pdf-20-ZNF22
Genes (13): C1QBP, DYNC1LI1, ELAC2, EXD2, HSPBP1, IARS1, LAMP2, LUC7L2, NAA40, RPL7A, RRM2, SF3B1, TXNDC12

Column: 41598_2025_12892_MOESM2_ESM.pdf-20-ARMC8
Genes (12): ATCAY, CHMP3, CTPS2, INIP, MYO1G, RBM5, RPS21, RPS4X, SYNCRIP, TMEM205, TUBGCP2, UQCRH
